Paper: PMC10940099
Source: Rummagene, which extracts columns of genes from supplementary tables. Genes are given as human symbols even where the study used another organism, and not in the table's order.

Column: jci-134-166847-s192.xlsx-filtered_CellPhonDB_results-gene_a
Genes (76): ADGRG5 ADRB2 ANXA1 AXL BMP7 C3 C5AR1 CADM1 CCL2 CCL24 CCL3 CCL3L3 CCL4 CCL4L2 CCR1 CCR2 CCR5 CD1D CD44 CD47 CD72 CD74 CDH1 COL14A1 COPA CSF1 CSF1R CSF3 CX3CR1 CXADR EFNA1 EPHA2 F10 F11R FAM3C FLT1 FN1 ICAM1 IDE IGF1 IL15 JAG1 LAMC1 LAMP1 LRP6 NOTCH1 NOTCH2 NRG1 NRP1 NRP2 PDGFB PDGFRA PGRMC2 PLD2 PLXNB1 PLXNB2 PROS1 PTPRC PVR SEMA3E SEMA4A SIRPA SPN SPP1 TGFB1 TGFB3 THBS1 THY1 TNC TNF TNFRSF1A TNFRSF1B TNFSF9 TSLP VCAM1 VEGFA

Column: jci-134-166847-s192.xlsx-filtered_CellPhonDB_results-gene_b
Genes (80): ADGRG5 APP AREG ARF1 AXL C3AR1 CCL11 CCL15 CCL18 CCL23 CCL4L2 CCL7 CCL8 CCR1 CCR2 CCR5 CD44 CD47 CKLF CLEC2D COPA CSF1 CSF3 CSF3R CX3CL1 DAG1 EFNA4 EFNA5 EPHA2 EPHB2 FAM3C FLT1 FPR2 FPR3 GAS6 GRN HBEGF IDE IGF1R IL15RA IL1A IL1B IL1RN IL24 IL34 INHBA ITGAL JAG1 LIF LILRB2 LRP1 LSR MIF MRC1 NECTIN3 NOTCH1 NOTCH2 OSM P2RY6 PDGFC PGF PLXND1 PTPRS RIPK1 RPS19 SEMA3F SEMA4C SEMA4D SIGLEC1 SIRPA SIRPG SLAMF1 SLC7A1 SPN TGFBR3 TNFRSF9 TNFSF9 VEGFA VEGFB VSIR

Column: jci-134-166847-s192.xlsx-filtered_CellPhonDB_results-split_pairs_a; jci-134-166847-s192.xlsx-unique_interaction_pairs-Duplicated_interaction_pairs_were_reomved_from_CellPhoneDB_results
Genes (85): ACVR1 ACVR1B ACVR2B ADGRG5 ADRB2 ANXA1 AXL BMP7 C3 C5AR1 CADM1 CCL2 CCL24 CCL3 CCL3L3 CCL4 CCL4L2 CCR1 CCR2 CCR5 CD1D CD44 CD47 CD72 CD74 CDH1 COL14A1 COPA CSF1 CSF1R CSF3 CX3CR1 CXADR EFNA1 EPHA2 F10 F11R FAM3C FLT1 FN1 ICAM1 IDE IGF1 IL15 IL1R1 IL1R2 IL1RAP IL6ST JAG1 LAMC1 LAMP1 LIFR LRP6 NOTCH1 NOTCH2 NRG1 NRP1 NRP2 OSMR PDGFB PDGFRA PGRMC2 PLD2 PLXNB1 PLXNB2 PROS1 PTPRC PVR SEMA3E SEMA4A SIRPA SPN SPP1 TGFB1 TGFB3 THBS1 THY1 TNC TNF TNFRSF1A TNFRSF1B TNFSF9 TSLP VCAM1 VEGFA

Column: jci-134-166847-s192.xlsx-filtered_CellPhonDB_results-split_pairs_b; jci-134-166847-s192.xlsx-unique_interaction_pairs-Unnamed_1
Genes (100): ACVR1 ADGRG5 APP AREG ARF1 AXL C3AR1 CCL11 CCL15 CCL18 CCL23 CCL4L2 CCL7 CCL8 CCR1 CCR2 CCR5 CD44 CD47 CKLF CLEC2D COPA CRLF2 CSF1 CSF3 CSF3R CX3CL1 DAG1 EFNA4 EFNA5 EPHA2 EPHB2 FAM3C FLT1 FPR2 FPR3 GAS6 GRN HBEGF IDE IGF1R IL15RA IL1A IL1B IL1RN IL24 IL34 IL7R INHBA ITGA2 ITGA3 ITGA4 ITGA5 ITGA6 ITGA9 ITGAL ITGAM ITGAV ITGB1 ITGB2 ITGB4 ITGB5 ITGB7 JAG1 LIF LILRB2 LRP1 LSR MIF MRC1 NECTIN3 NOTCH1 NOTCH2 OSM P2RY6 PDGFC PGF PLXND1 PTPRS RIPK1 RPS19 SEMA3F SEMA4C SEMA4D SIGLEC1 SIRPA SIRPB1 SIRPG SLAMF1 SLC7A1 SPN TGFBR1 TGFBR2 TGFBR3 TNFRSF9 TNFSF9 TYROBP VEGFA VEGFB VSIR

Column: jci-134-166847-s193.xlsx-human-Tu-Gr1_CD11b_-induced_siganture_human
Genes (35): APOL1 APOL2 APOL3 APOL4 BST2 CMPK2 CSTA DDX60 DHX58 F5 GBP4 GBP6 HLA-E HSH2D IFI44 IFIT3 IRF7 IRF9 IRGM ISG15 MUC1 MX1 OAS1 OAS2 OAS3 PARP14 PHF11 RTP4 SECTM1 SPATS2L STEAP4 SYNPR USP18 XAF1 ZBP1

Column: jci-134-166847-s193.xlsx-32_gene_signature-32_Tu-Gr1_CD11b_-induced_siganture_human_expressed_in_METABRIC_data
Genes (30): APOL1 APOL2 APOL3 APOL4 BST2 CMPK2 CSTA DDX60 DHX58 F5 GBP4 GBP6 IFI44 IFIT3 IRF7 IRF9 IRGM ISG15 MUC1 MX1 OAS1 OAS2 PARP14 PHF11 RTP4 SECTM1 SPATS2L STEAP4 SYNPR XAF1

Column: jci-134-166847-s193.xlsx-5_gene_siganture-Unnamed_0
Genes (5): CMPK2 IRF7 ISG15 MX1 OAS1
